Paper: PMC5555488
Gene lists read by software from the paper's tables and supplementary files (Rummagene). Names were converted to human gene symbols, whatever the organism studied; row order is not kept.

Column: 2855TableS1.xlsx-Sheet3-Gene
Caption: Click here for additional data file
Genes (12): ACBD7, PPDPF, NT5DC2, ASPHD1, NDUFC2-KCTD14, COQ10B, IGSF9B, NTN5, ABHD16B, SAMD10, CALHM4, C2orf69
